Paper: PMC2916914
Source: Rummagene, which extracts columns of genes from supplementary tables. Genes are given as human symbols even where the study used another organism, and not in the table's order.

Column: 1477-7827-8-70.nxml--Gene
Caption: (Epicentre, WI, USA). The examined genes were apoptosis related BAX and Bcl2, DNA methyltransferase (Dnmt**1**)  Primers used for RT-PCR analysisGAPDHHSP70SOD1BAXBcl-2Dnmt1
Genes (5): BAX BCL2 GAPDH HSPA1A SOD1
